Paper: PMC8488118
Gene lists read by software from the paper's tables and supplementary files (Rummagene). Names were converted to human gene symbols, whatever the organism studied; row order is not kept.

Column: fcell-09-736298.nxml--Regulators
Caption: examining m6A RNA modification as a potential target for cancer immunotherapy are listed in **Table 3**  Targeting RNA m6A modification as cancer immunotherapyMETTL3METTL3 METTL14FTOALKBH5ALKBH5 RBM15 YTHDC1 YTHDF1 YTHDF2YTHDF1HNRNPCm6Ascore“Writer” score
Genes (5): ALKBH5, FTO, HNRNPC, METTL3, YTHDF1
